Gene lists read by software from the paper's tables and supplementary files (Rummagene). Names were converted to human gene symbols, whatever the organism studied; row order is not kept.

Genes (6): BPY2B, HSFY1, BPY2, PRY, BPY2C, PRY2
Column: table_s2_bbab380.xlsx-Supplementary_Table_2-Unnamed_5
Caption: These 7 Y-specific regions are defined in (**Supplementary Table 2**)  Click here for additional data file

Paper: PMC8769708
